Gene lists read by software from the paper's tables and supplementary files (Rummagene). Names were converted to human gene symbols, whatever the organism studied; row order is not kept.

Genes (339): ALX1, ALX3, ALX4, AR, ARID3A, ARID3B, ARID5A, ARNT, ARX, ASCL2, ATF4, ATF7, ATOH1, BARHL1, BARHL2, BARX1, BHLHA15, BHLHE40, BHLHE41, BSX, CDX1, CDX2, CEBPA, CEBPB, CEBPD, CEBPE, CEBPG, CREB1, CREB5, CTCF, DBP, DLX1, DLX2, DLX3, DLX4, DLX6, DMBX1, DMRT3, DUXA, E2F1, E2F4, E2F6, E2F8, EBF1, EGR1, EGR2, EGR3, EGR4, EHF, ELF1, ELF3, ELF4, ELF5, ELK1, ELK3, ELK4, EMX1, EMX2, EN1, EOMES, ERF, ERG, ESX1, ETS1, ETV1, ETV2, ETV3, ETV4, ETV5, ETV6, EVX1, EVX2, FEV, FIGLA, FLI1, FOXA1, FOXA2, FOXB1, FOXC1, FOXC2, FOXD1, FOXD2, FOXD3, FOXF2, FOXI1, FOXJ2, FOXJ3, FOXK1, FOXL1, FOXO1, FOXO3, FOXO4, FOXO6, FOXP1, FOXP2, FOXP3, FOXQ1, GABPA, GATA1, GATA2, GATA3, GATA4, GBX1, GBX2, GCM1, GCM2, GFI1, GLI2, GLIS2, GSC, GSC2, GSX1, GSX2, HES1, HES2, HESX1, HINFP, HLF, HLTF, HMX1, HMX2, HMX3, HNF1A, HNF1B, HNF4G, HOXA10, HOXA11, HOXA13, HOXA2, HOXA5, HOXA9, HOXB13, HOXB2, HOXB3, HOXB5, HOXC10, HOXC11, HOXC9, HOXD11, HOXD13, HOXD3, HOXD8, HOXD9, HSF4, ID4, INSM1, IRF1, IRF2, IRF7, IRF9, ISL2, ISX, JUN, KLF1, KLF12, KLF14, KLF16, KLF4, KLF5, LBX1, LBX2, LEF1, LHX2, LHX3, LHX4, LHX9, LIN54, LMX1A, LMX1B, MAFG, MECOM, MEF2A, MEF2C, MEF2D, MEIS2, MEIS3, MEOX1, MEOX2, MGA, MITF, MIXL1, MLX, MLXIP, MLXIPL, MNT, MNX1, MSC, MSX1, MSX2, MYB, MYBL1, MYCN, MYOD1, MYOG, MZF1, NFAT5, NFATC1, NFATC2, NFATC3, NFE2L2, NFIC, NFIL3, NFIX, NFKB1, NFKB2, NFYA, NHLH1, NKX2-3, NKX2-5, NKX2-8, NKX3-1, NKX3-2, NKX6-1, NKX6-2, NOBOX, NOTO, NR2C2, NR2E1, NR2E3, NR2F1, NR2F6, NR4A2, NR5A2, NRL, ONECUT2, ONECUT3, OTX1, OTX2, PAX2, PAX3, PAX4, PAX5, PAX7, PBX1, PDX1, PHOX2A, PHOX2B, PITX1, PITX3, PLAG1, POU1F1, POU2F1, POU2F3, POU3F1, POU3F2, POU3F3, POU3F4, POU4F1, POU4F2, POU4F3, POU5F1B, POU6F1, POU6F2, PPARG, PRDM1, PROP1, PRRX1, PRRX2, RAX, RAX2, REL, RELA, RFX1, RHOXF1, RORA, RREB1, RUNX1, RUNX2, RUNX3, SCRT1, SHOX, SHOX2, SIX3, SNAI2, SOX10, SOX17, SOX3, SOX5, SOX6, SP1, SP2, SP3, SP4, SP8, SPDEF, SPIB, SPIC, SPZ1, SREBF1, SREBF2, SRY, TBP, TBR1, TBX1, TBX15, TBX2, TBX20, TBX21, TBX4, TBX5, TCF12, TCF3, TCF4, TCF7, TCF7L2, TEAD1, TEAD3, TEAD4, TEF, TFAP2A, TFAP2B, TFAP2C, TFAP4, TFE3, TFEB, TFEC, THAP1, UNCX, USF1, USF2, VAX1, VAX2, VENTX, VSX1, VSX2, YY1, YY2, ZBTB18, ZBTB33, ZBTB7B, ZEB1, ZFX, ZIC1, ZIC3, ZIC4, ZNF263, ZNF354C, ZNF423, ZNF740
Column: 12885_2018_4493_MOESM4_ESM.xlsx-CA11_TFBSs_found-binding_prot
Caption: strands: LHX3, ARID3B, PHOX2A, PROP1, PHOX2B, FOXB1, ARID5A, HOXD8, and HOXD9 at locations + 6**4**  Table S4. Full results of comparative genomics prediction of TFBSs in CA11 promoter. (XLSX 105 kb)

Genes (327): ALX3, AR, ARID3A, ARID3B, ARID5A, ARNT, ARX, ASCL2, ATF3, ATF4, BARHL1, BARHL2, BCL6, BMAL1, CDX1, CDX2, CEBPA, CEBPB, CEBPD, CEBPE, CEBPG, CENPB, CREB3L2, CTCF, CUX1, DBP, DLX1, DLX2, DLX3, DLX4, DLX6, DMBX1, DMRT3, E2F4, E2F6, E2F8, EBF1, EGR1, EGR2, EGR3, EGR4, EHF, ELF1, ELF3, ELF4, ELF5, ELK1, ELK3, ELK4, EMX1, EMX2, EOMES, ERF, ERG, ESR2, ESRRA, ESRRB, ESRRG, ESX1, ETS1, ETV1, ETV2, ETV3, ETV4, ETV5, ETV6, EVX2, FEV, FIGLA, FLI1, FOXA1, FOXA2, FOXB1, FOXC1, FOXC2, FOXD1, FOXD2, FOXD3, FOXF2, FOXG1, FOXH1, FOXI1, FOXJ2, FOXJ3, FOXK1, FOXL1, FOXO1, FOXO3, FOXO4, FOXO6, FOXP1, FOXP2, FOXP3, FOXQ1, GABPA, GATA1, GATA2, GATA3, GATA4, GATA5, GCM2, GFI1, GFI1B, GLI2, GLIS2, GRHL1, GSC, GSC2, GSX1, GSX2, HES1, HESX1, HEY1, HINFP, HLF, HLTF, HMX1, HMX2, HMX3, HNF1A, HNF1B, HOXA10, HOXA11, HOXA13, HOXA2, HOXA9, HOXB13, HOXB2, HOXB3, HOXB5, HOXC10, HOXC13, HOXC9, HOXD12, HOXD13, HOXD3, HOXD8, HOXD9, HSF1, HSF2, HSF4, ID4, INSM1, IRF1, IRF2, IRF7, ISX, JUN, KLF1, KLF12, KLF13, KLF14, KLF16, KLF4, KLF5, LEF1, LHX2, LHX3, LHX4, LHX9, LIN54, LMX1A, LMX1B, MAFG, MAX, MECOM, MEF2A, MEF2B, MEF2C, MEIS1, MEIS2, MEOX1, MEOX2, MGA, MITF, MLXIP, MNX1, MSX2, MTF1, MYB, MYCN, MYF6, MYOD1, MYOG, MZF1, NFAT5, NFATC1, NFATC2, NFATC3, NFE2L2, NFIL3, NFKB2, NFYA, NHLH1, NKX2-3, NKX2-5, NKX2-8, NKX3-1, NKX3-2, NKX6-1, NKX6-2, NOBOX, NOTO, NR2C2, NR2E1, NR2F1, NR4A2, NR5A2, NRF1, ONECUT1, ONECUT2, ONECUT3, OTX2, PAX2, PAX4, PAX5, PAX7, PBX1, PDX1, PHOX2A, PHOX2B, PITX1, PITX3, PLAG1, POU1F1, POU2F1, POU2F2, POU2F3, POU3F1, POU3F2, POU3F3, POU3F4, POU4F1, POU4F2, POU4F3, POU5F1B, POU6F1, POU6F2, PPARG, PRDM1, PROP1, PRRX1, PRRX2, RAX, RAX2, REL, RELA, REST, RFX1, RFX4, RORA, RREB1, RUNX1, RUNX2, RUNX3, SHOX, SHOX2, SIX3, SMAD3, SOX10, SOX17, SOX21, SOX3, SOX5, SOX6, SOX9, SP1, SP2, SP3, SP4, SP8, SPDEF, SPI1, SPIB, SPIC, SPZ1, SREBF2, SRY, STAT1, STAT3, STAT4, STAT6, TBP, TBR1, TBX1, TBX15, TBX2, TBX20, TBX21, TBX4, TBX5, TCF12, TCF3, TCF4, TCF7, TCF7L2, TEAD1, TEAD3, TEAD4, TEF, TFAP2A, TFAP2B, TFAP2C, TFAP4, TFEC, TGIF2, THAP1, UNCX, USF1, USF2, VAX1, VAX2, VENTX, VSX1, YY1, ZBTB18, ZBTB33, ZBTB7A, ZBTB7B, ZBTB7C, ZEB1, ZFX, ZIC3, ZIC4, ZNF263, ZNF423, ZNF740
Column: 12885_2018_4493_MOESM3_ESM.xlsx-CA8_TFBSs_found-binding_prot
Caption: and EGR1. Two additional binding clusters exist further upstream of the TSS, STAT5A:STAT5B and STAT**3**  Table S3. Full results of comparative genomics prediction of TFBSs in CA8 promoter. (XLSX 82 kb)

Paper: PMC5966923
